Paper: PMC12315230
Gene lists read by software from the paper's tables and supplementary files (Rummagene). Names were converted to human gene symbols, whatever the organism studied; row order is not kept.

Column: JDI-16-1430.nxml-Table_2-Gene_symbol
Genes (9): ACTC1 MYL3 MYLK3 NPPA NPPB PPP1R3A RYR2 TNNC1 TPM1
